Paper: PMC7971309
Gene lists read by software from the paper's tables and supplementary files (Rummagene). Names were converted to human gene symbols, whatever the organism studied; row order is not kept.

Column: fgene-12-616329.nxml--Approved_name
Caption: guanine nucleotide exchange factor (GEF) 2 (RAPGEF2, NM_014247:exon23: c.4218_4218delinsCA) were considered to be pathogenic (**Table 2**)  In silico predictions for variantITPR1RAPGEF2CEP170HNRNPUPEAR1
Genes (5): PEAR1 RAPGEF2 HNRNPU ITPR1 CEP170
